Paper: PMC3526406
Gene lists read by software from the paper's tables and supplementary files (Rummagene). Names were converted to human gene symbols, whatever the organism studied; row order is not kept.

Column: 1742-2094-9-236.nxml--Chemokines_cytokines
Caption: [30]. Following TBI, neuronal cell death can be induced by caspase-dependent or -independent pathways [3**1**]  Important inflammatory mediators in TBICCL2CCL20CCL21IL-1IL-6IL10TNF-αCerebral inflammation,IL-8
Genes (6): IL10, IL1B, CCL20, CCL21, IL6, CCL2
